Source: Rummagene, which extracts columns of genes from supplementary tables. Genes are given as human symbols even where the study used another organism, and not in the table's order.

Genes (1230): DPY19L1, C5orf22, HIVEP3, MGAT4B, MMP17, CENPI, SERTAD4, ZNF510, RNMT, ACD, TYMS, SCAMP4, KLHL17, RBSN, NBEA, SNRPG, SPP1, NRM, DYNC2I2, CENPW, ALDH3B2, TRIM9, CAMK1, TSPAN15, CPXM2, LY6D, BSG, ZBTB6, SIRAL2, CORO6, ZNF268, ZDHHC16, PAEP, RTL10, CENPM, DDX6, LRIF1, UBE2W, SMIM14, TMEM140, TLK1, PEX14, DOCK8, CCDC174, ILK, RBAK, ADGRL3, IL6, EMCN, CD14, ABHD17A, ZBTB39, MCM9, B4GALT1, CISH, ZNF518B, CTSC, RNF103-CHMP3, PRKCZ, HAPSTR2, MYRIP, LRRC8A, LCN1, ZNF568, CEP135, CD74, SNAI2, C3orf52, MXI1, RAB3IL1, BDKRB2, LIPH, ANGPTL4, CDKN1B, TMEM178A, DAPK3, IDH1, NLRP7, ZFP90, ZNF740, SLCO4C1, CHI3L1, POLA2, EIF2AK3, PIERCE1, MICAL3, CHRNA5, ADAMTS7, TC2N, BGN, ADAM33, NAB2, LTBP2, PRKCA, IGSF8, SVOPL, MMGT1, HCCS, ZNF136, HLA-DRA, NKD2, TICRR, CSNK1D, TPM1, PGBD4, RHOD, GRHL2, UGT2B7, SPRY3, DKK1, PAQR4, SMCR8, GLA, GFPT2, TRIP13, GOLGA8R, GINS2, TMEM181, FES, ANKRA2, OBI1, RARRES1, GPALPP1, INHBC, LYSMD3, AMOT, SPTSSB, TP53INP1, G6PD, TAF1, H1-5, BST1, CIITA, FBLN5, TRIM23, KRT23, B9D1, TIMELESS, NICOL1, GPX8, ZNF267, SBSPON, RHOC, ZNF12, PLK4, CYP46A1, CD69, TFPI2, GCC1, SPDYA, IGF1, EFNA1, CAPN12, RAB27A, SOX15, NT5DC2, PLIN5, POLR2L, NBR1, OTOGL, GOLGA8K, HLA-DQA2, F7, FOLR1, NUTF2, INA, PHGDH, PLEKHO1, CARD19, HIVEP1, ZNF107, EIF5A, KMT2E, SCD5, F2RL1, DERL1, NCOA2, MYEOV, PGGHG, CHTF18, BROX, BOP1, THUMPD1, SCEL, SH3BGRL3, ATP5MC3, KCNK5, AGPAT2, PPP5C, CEP78, SSC5D, PLEKHF2, LOX, ID4, TMEM123, ZFAND5, RBM14, POLQ, GABPA, MKNK1, RAMP2, H2BC4, FRMD8, MED9, SNX22, CACNA1F, AGPS, C6orf15, JMJD8, PDLIM7, KDM7A, CILK1, PDGFA, TXNIP, MRPS2, IGFBP6, SUCO, TMEM102, SLC27A5, MROH8, CHP2, LBH, EDAR, RAB11FIP3, NDRG2, MYBL2, PLEKHG4B, NMB, CD276, COMTD1, C1GALT1, ARL13B, HRAS, DIPK1B, HECTD3, EEF1A2, ASB7, KIAA0040, BMI1, LIN54, SLC34A2, GGTA1, S100A4, STAT3, ZBTB45, VWA5A, PLEKHG5, BMF, ACAP3, HSPBP1, PLEKHH2, HOXA5, NIPBL, CDC45, ANTKMT, C1QL1, TMEM33, NR2F2, CLPTM1, IFIT5, MMP24OS, DOK7, SSR1, TP53I3, ANKRD24, SLFN5, KMT5B, AARS1, RFC2, CLINT1, F2R, AKR7A2, ZCCHC18, PLA2G15, ASAP3, ARMH4, NUFIP2, HLA-E, H3C10, TMEM158, SNCA, CPNE7, RNASE1, CREBRF, CEMIP2, SLC28A3, CLIC4, KLK7, COG5, MCM6, HCFC1R1, FJX1, ESRRG, ALDH1L1, BNIP3L, PRMT2, RNF141, DPYD, ADAM11, EPB41, TPBG, SLC45A3, PARM1, RIPK1, TM7SF2, PAX6, IL18, ZNF41, ANKRD1, CACNA1H, SORD, SCAND3, SPC24, MEMO1, ARF3, MMP7, PPP1R3B, BRIP1, ZNF331, THAP12, TRIM31, GALNT9, UTP25, SYT13, ANKRD12, GLMP, MCM5, MPP2, GPC6, GTF2A1, CAPNS1, BPIFB1, GOLGA4, PLXND1, NUDT1, SLC33A1, PYY, PIK3CD, TPGS1, NSMF, FRMD4A, MAP2K6, ZNF444, COX16, TSNAX, LRRCC1, NLRP6, GPC1, AHCY, SLC46A3, TYRO3, CPXM1, CHRD, PSG4, ZNF566, CDH23, XDH, TMEM63C, GPR146, ZNF507, DIS3, ACACB, AHR, DSCC1, NTAN1, RGCC, ASCL2, CDK6, ERBIN, PDLIM4, CYTH3, CFB, FMR1, TNS3, PALD1, CHAC2, RASL12, ESRRB, PLD6, FAM3B, SMIM12, PKMYT1, ZNF750, TLCD2, H4C5, GAL3ST1, S100A6, SEMA3A, PCLAF, INPP5B, PHLDA2, RDH10, RNF215, TBL1XR1, MPZL2, ZNF148, ADAT3, KHDRBS3, SPATA2L, ZNF182, PHYH, FAAP20, EEF2KMT, TMEM179B, ARHGEF18, NFE2, TMEM45A, EFR3B, RNF212, STK3, SLC16A9, STEAP3, CAMP, SERPINB9, GADD45GIP1, ZNF625, E2F7, PDLIM3, ZWINT, PNKP, MAST3, ZGPAT, IL20RB, ASS1, FUT2, INSL6, TSEN34, S100A10, CHST1, CDC7, KMO, TMEM176A, ZNF423, DTL, CAMKK1, KCTD12, ORM2, PIK3CB, RO60, SELENOO, CHAF1A, PTGS1, SCAMP5, ISG20, FHIP2A, ORM1, CCDC6, ZDHHC8, MTLN, RPS10, BCL7C, STK17A, DPYSL2, CCNI, MSRA, MIS12, SFTPD, PTPRU, TTC13, TLR6, RASSF5, MREG, ZNF488, SIX4, CEP63, MAP7D1, PC, FYN, RASSF2, PCNA, LEF1, ISYNA1, USP3, ZNF689, LAMTOR4, FEN1, CD83, SIAH1, CHEK1, DNAJB5, CUEDC1, P2RY1, GCNT4, GLIPR2, PIN1, KLC3, SECTM1, TRPM8, SERPINA3, PRSS33, ABCC10, PRODH, ZNF14, TMEM80, PRKCQ, OGFRL1, UBTD1, FBXL7, RAB5A, CYP11A1, PTDSS1, ALK, GJA4, RUMY3, ZNF703, ARL4D, FEM1B, GFAP, KLHL24, TBC1D10B, KLHDC4, COG8, NPM3, LSS, REEP2, MGAT5B, PAK5, SCIN, TAC1, BCOR, C1orf35, DUOX2, GZF1, GPAA1, CNTNAP3, ARHGAP40, GSTT2B, TMUB1, H2AC20, TMEM87A, KSR2, SERPINF1, KLF9, NFE2L1, HR, ZDHHC12, MACROD2, ST8SIA4, PDP1, EHF, E2F1, TSTD1, BCLAF1, RNPEP, CHST15, SPATC1L, FLRT2, ALDH1A1, EXO1, RAB6A, STK25, TGFBR3, LRRC8D, TM4SF1, IKBKG, EMC9, PARD6A, TEDC2, CAPN7, SLC11A2, DDX39A, ADISSP, HP, SFRP2, STRC, FOXD4, ANXA2, KDM6A, LAMA4, FAM117A, ST3GAL1, CDH16, VPS37A, TMPRSS13, H4C3, TBC1D23, CHGA, ZXDB, NUDT14, APEH, PGP, ZNF154, FASN, SCNN1B, FGA, MICOS13, CLIC3, ZNF791, RB1CC1, KIRREL3, TCEA3, SLC6A6, LDLRAD1, MTX3, ETS2, COL16A1, DNAH17, SLC33A2, ACTB, S100A16, PTMS, FBN2, ATG13, IL13RA1, H2BC8, THRA, GFOD1, APLP1, SKP2, IMPACT, TEX26, OXTR, SPMIP5, DPP8, SIGMAR1, CXCL14, FABP5, SLITRK2, MKRN1, SELENOW, CDC20B, GCAT, TEDC1, TK1, PRMT1, NRGN, HELLS, MAP4K2, ANKRD22, ADPRM, ZBTB1, IST1, HLA-DMB, PRKAR2B, CLIC5, TELO2, TMEM243, SYT7, CDH24, B4GALT4, ETV4, USP1, DOCK4, GIMAP2, DOK1, TMEM184B, ST6GAL1, PSG3, SEMA4F, GSN, GNAQ, MPP1, IFNAR1, RHOF, SYT5, RHPN1, NOSIP, OGA, CALN1, PDGFRB, CLEC11A, TNNI3, KPTN, CBARP, ZNF737, SFTPB, LURAP1, ARID5B, HOMER3, ASPNAT, CDKN2A, SEMA6B, LMNA, TMEM37, HSD17B14, FBXO9, ITSN1, UHRF1, ORMDL2, IFITM3, HINT3, KCNIP4, RECQL4, ZNF124, ETNPPL, METTL26, KLK10, BAIAP2L2, ITGA7, PDIK1L, BAX, DUSP6, TBC1D16, TMSB4X, POLR3H, ZBTB41, TMC5, PCNP, ACAD9, DUSP5, ZNF414, CCDC186, PLIN3, DCAF16, PTP4A1, COL9A3, KIF13A, LIG1, SNX10, TBC1D2B, LRRC45, IFI27, FGF9, PXMP2, LIF, B4GALNT3, ARMC6, INHBB, RASSF10, MEF2A, SERTAD2, LGALS1, ZBTB21, MAF, SEMA4C, SELENOH, FAM110C, CATSPERB, NEK7, CTNND2, LARS1, TMEM268, NACAD, DNAJC24, HSD17B11, GPR3, NUPR2, POLE2, CPSF2, C8B, ETFB, SPATA2, VASH1, THOP1, NOL3, ADAP2, HTRA2, PTER, NAMPT, GSDMD, INPP1, IQCN, ETV6, HES4, HEY1, RHOBTB2, DHRSX, SPON1, ZNF619, CREB3L2, SLC14A1, FBXL15, UCP2, BRAT1, GALNT14, C2CD4C, H2AJ, WNT16, FKBP8, TMT1B, LY6G6C, HPR, CAMK2N2, SFRP5, CYBC1, CRBN, ZHX1, CITED4, MSMB, C3, CD320, GFPT1, SLC30A2, ANXA1, FANCA, ZNF219, CALHM2, DUSP16, SMOC1, PTK2B, ABCG2, H3C11, GABARAP, SLC66A2, TMEM176B, LIMS1, PTPN22, ACTN4, ERAS, OSM, SEC14L2, TMEM132B, LIN7C, OGDHL, HMX2, OXGR1, MARCHF2, PUS3, CISD3, RHBDD1, RAB37, CLSPN, ZMYM2, PEX19, TIMP1, H1-2, USP51, CPQ, SLC18B1, CENPU, AKAP12, ROMO1, MTMR14, JOSD2, C1orf216, NPNT, PODXL, ISM1, PGAP4, GNE, IPMK, TMEM160, PCBD1, FAM111B, INCENP, GSR, XIAP, SLC22A23, LGALS3, ZNF367, E2F2, PEAR1, SPATA21, CMAS, UBE2S, GRHPR, TMEM147, FOXN3, SDF4, PARP4, TPM4, FADS2, POU6F1, GGNBP2, CHIT1, SPOCK1, CCDC18, FBLN2, PSEN1, KAT7, LTF, GTPBP6, SLC2A10, PHACTR1, CLDN10, USP13, EID2, CCPG1, MINAR1, POU3F1, LIMS3, ADCK5, FOXN4, ETV1, KRT19, GOLGA7B, SLC36A1, DUOXA1, ZNF462, FIBP, CHST3, EIF2S3B, IQSEC2, U2SURP, BTN3A3, MCOLN1, SDF2L1, EVA1B, IKZF5, FDPS, TIMM10B, ARHGDIA, PCSK6, SENP1, ADAMTSL3, ABTB2, PLEK2, NXN, ZNF329, ZNF770, NLN, FBXL16, LMNB2, SBSN, GOLT1B, OVOL2, ZNF75D, C4BPB, CAPN13, HLA-DPA1, KLHL9, SAR1B, ACP5, CCNG1, EN2, SCUBE3, FLRT1, SMAD5, LMO7, HAS3, MKKS, GINS1, ITPRIPL2, QPCT, FOSL2, CENPK, FBXO32, METTL14, PRDM2, PAPSS2, DTWD2, GOLGA5, TRMT10A, FMOD, NKAPL, HOXC4, SEL1L, SMARCD3, NEIL3, SULF2, ORC1, FBXO28, PNPLA5, COCH, NES, DEAF1, MRC2, SHKBP1, TUBB6, TONSL, ARID2, ING2, POLR2M, TNFAIP8, BAALC, CCAR2, RAD54L, THAP5, SLC51B, IER3IP1, BCL2L12, IFITM1, DMKN, PFKFB3, CCNE2, CILP2, LRFN3, KIAA0586, ITGA1, DHCR7, TUBA1B, CPTP, ALG1, LSM4, SLC15A4, GMNN, MIA2, LYPLAL1, GSTP1, IGFBP5, MCM2, TIMM8B, GPBP1L1, ALOX15B, TRIM13, PRR18, NOL8, FAM50A, TMED9, PLEKHG7, SHISA7, H2BC9, PMS2, ADAMTSL5, LGALS9, EXOC8, TRIM17, BMP6, DDR2, DUSP23, TSPO, MAEA, NRTN, CMTM3, MCM10, LPGAT1, TMEM64, PTGES, KRT8, YIPF4, FAM20C, P2RX4, ZNF311, DTYMK, IGSF11, ZNF316, CDC14C, ITIH2, SGPP2, CYLD, FA2H, SIRPB1, KRT15, SERPINA5, CDC34, CLMP, TLR5, CYP26A1, MVD, POLR2E, HPS4, PFKFB2, AZU1, HOXD1, NDUFAF8, PITRM1, ATOX1, PUM2, SCGB3A1, MAP7D2, ZNF292, OAS3, NOP10, ERBB3, STRIP2, ALPG, PROM2, FBN1, FARSA, TAF10, EFEMP2, LPAR3, TMED7, PTPRG, CZIB, USP40, SEMA3F, GAS2L1, HMGCS1, EMP1, DMRTA2, TSR3, DIAPH3, STX16, TMEM238, SUCLA2, NAXE, DOP1B, ZNF275, CCND1, KCNIP3, SLC39A9, MCM7, ELOF1, SCTR, MYO3B, STAG2, VGF, TGFBR1, MILR1, NEU1, GINS3, FGFBP1, TMEM167B, TMSB15A, LRG1, TIAM1, APCDD1L, HUS1B, CCL2, FIS1, PTS, FHOD3, GMEB1, MRPS34, BANK1, APOLD1, TACSTD2, NTNG1, FAM117B, CYSLTR2, PCDHGB7, ASF1B, CRB3, MICAL2, PRIMA1, CYBA, RORC, CLU, MEGF6, BMP7, HABP4, EMC8, LHFPL4, ADGRA2, VCPIP1, LMAN1, TTLL11, TPD52, GPR27, GASK1B, ZNF24, CMBL, NCOR1, C8orf82, C1S, MTCH1, AP3S2, TEK, S100A2, PPM1A, MARF1, SLC38A5, C1R, ATL3, ALG3, POLE, SUSD2, GINS4, PRSS2, BBS2, DCTN4, NEO1, SLFN11, SCG5, TCP11L2, DICER1, OPN3, TUBB4A, SHC4, SYNDIG1L, ELP3, CAPN15, RAB1B, KCNQ2, RNF13, SIGLEC15, PRRT1, XXYLT1, CBLL1, SNX17, GPR153, LIPG, POLD1, RRM2, CDCA4, STAM2, MCM4, AKR7A3, RGS19, APOL6, CPE, EPHX4, REX1BD, CYP1A1, ZBTB7C, SLC26A2, UGT1A1, ADD2, PRELID3B, ABCB8, FOLR2, SDR42E1, ARF5, PLCD3, PRSS1, CDC37, FOXD4L1, SLC7A7, ANKEF1, C11orf96, GPBP1, NHLRC2, SAMD12, MAGED4B, ZNF177, CDCA7, CTAG2, KLHDC1, UBE2E2, PUS7L, IL1RAP, ARL14EP, ADCY1, TNFRSF12A, CDT1, PCDHAC1, GSTM2, MISFA, CSPG5, PTOV1, SLC75A1, FCGBP, TXNRD2, KPNA4, DUOX1, METTL4, LAMA1, STAMBP, NRARP, SP140L, IL19, AKR1A1, HMGB3, DCAF12, SLC25A1, DYM, WDR62, TNKS, ZNF454
Column: deaf113_supplementary_data_file_s1.xlsx-PX_vs_CX-P_PCOS_C_Control_B_baseline_E_E2_exposure_X_EPCX_exposure

Genes (1233): AHCY, ADAMTSL3, GALNT9, TSTD1, ZNF154, CHAC2, ABTB2, NT5DC2, KCNIP4, MARF1, HFE, TELO2, FANCA, OXTR, NEU1, ST8SIA4, H1-5, TMEM64, PRRT1, ASPNAT, TPD52, GPBP1L1, TTLL11, H2AC20, TEX26, METTL4, TNNI3, ESRRB, ANKRD22, MMP24OS, TYMS, TMEM176B, FDPS, ADAMTS7, COX16, PRODH, RASSF2, LCN1, MTX3, CSNK1D, DOCK8, SLC28A3, PAX6, C3orf52, PRKCZ, LRIF1, COMTD1, INCENP, CBLL1, TLK1, ZNF177, GOLGA4, TRIM23, APLP1, DIPK1B, LOC102724197, TIMELESS, ZHX1, BMP7, HLA-DRA, POLD1, TNKS, LTF, SEC14L2, CFB, UTP25, AARS1, GABARAP, ARHGDIA, TMEM176A, ZNF414, STK17A, GLIPR2, ANKEF1, KHDRBS3, TMEM158, SPMIP5, SCD5, GFOD1, PLXND1, APEH, MAST3, SPATC1L, CILP2, LIPH, AZU1, SLC22A23, TEDC2, ABCB8, RDH10, HES4, CPSF2, GLMP, PLEKHG4B, E2F7, GPX8, FES, GGNBP2, UGT2B7, H4C5, ABCC10, HR, VCPIP1, TPM4, XDH, TBL1XR1, SPDYA, SLCO4C1, HOXC4, RARRES1, BTN3A3, FLRT2, SERTAD4, TMSB4X, LYPLAL1, KIF13A, SLC27A5, CD74, IST1, HLA-E, GFPT1, ZNF182, MGAT4B, TMEM243, CISH, NEK7, CD14, KCTD12, TAC1, CCND1, SLC75A1, EID2, CLINT1, USP1, MIA2, TRPM8, NCOA2, IL19, ITPRIPL2, PTS, CAMK2N2, TUBA1B, VWA5A, PGP, NAB2, LEF1, LRRCC1, AKAP12, EPHX4, NBEA, TIAM1, INA, CITED4, CYSLTR2, KIAA0586, CBARP, ORMDL2, LIN7C, BCLAF1, KIRREL3, SPP1, LGALS3, MCM4, CTSC, CLU, GPAA1, SELENOW, JMJD8, ZNF311, H1-2, SBSPON, GADD45GIP1, CCDC186, LIF, IGSF11, VASH1, SERPINA5, IL6, CYTH3, SUCO, SEMA4F, ZNF791, PXMP2, GPR153, RNF215, STRIP2, SIX4, PRDM2, CAMP, PDLIM7, PRKCA, TSPO, AGPS, EFR3B, HELLS, CALN1, EDAR, STAT3, NMB, IFITM3, RNF103-CHMP3, ORM1, MAP4K2, APOL6, DCAF12, DKK1, FYN, LIMS1, IFI27, TMC5, FBLN2, LRRC8D, NACAD, NLN, CDH16, ASAP3, B4GALT4, SLC6A6, IL13RA1, RHOC, NRTN, TGFBR3, SIGMAR1, TBC1D16, MMP17, SFTPB, ZFP90, DDR2, GNAQ, GSN, BMP6, NES, RAMP2, APOLD1, EMC9, KCNIP3, RFC2, PRMT2, FBN1, PHYH, FBXO28, U2SURP, LBH, MTCH1, CHI3L1, TMEM140, CDC37, CEMIP2, CHRNA5, CD320, OPN3, PIN1, USP51, LY6G6C, DHCR7, TMEM63C, SERTAD2, ZBTB7C, SPRY3, COL9A3, FOXN3, ACAD9, EIF5A, TMEM184B, C3, TMEM181, USP3, OBI1, TPGS1, TTC13, S100A16, TNS3, DPY19L1, DPP8, MCOLN1, AHR, PLK4, CLDN10, NOSIP, IGFBP5, DSCC1, H4C3, ARF3, PDGFA, PLA2G15, PDP1, NHLRC2, KAT7, MEGF6, MPZL2, HLA-DPA1, ZXDB, SCAMP4, RBAK, C1R, ZGPAT, ALG3, ARHGEF18, TICRR, ISM1, HOXD1, GJA4, CDC7, FARSA, AKR7A2, CENPI, MEMO1, SNRPG, RASL12, VGF, LSS, NEO1, GTF2A1, CMBL, BAIAP2L2, P2RX4, SCAND3, EEF1A2, GPR146, GINS4, DPYSL2, MICOS13, TBC1D10B, ZNF275, DNAJB5, TXNIP, SDF2L1, KLHL9, HSD17B11, CAMK1, DCAF16, MPP1, CDKN2A, PC, GAS2L1, CCDC6, GOLGA8R, SNAI2, GOLGA8K, TGFBR1, LRFN3, ASS1, MREG, CYP11A1, ERBIN, FASN, SLC36A1, CMTM3, TMEM80, DUSP23, TEDC1, ZNF703, ZFAND5, TEK, B9D1, HMX2, SLC38A5, NFE2, STRC, ADCK5, SFRP5, KRT15, SLC11A2, HMGCS1, S100A10, KLHDC1, PNPLA5, FOXD4, MAP7D1, HOMER3, FAAP20, PLEKHO1, TLCD2, GOLT1B, ID4, DTWD2, TLR6, CHIT1, OSM, MCM9, CHP2, HSPBP1, ADD2, DMKN, MSMB, SLC46A3, RHOF, ALDH1A1, TMEM178A, MAEA, FCGBP, PDLIM3, SLC14A1, MIS12, ETS2, TMUB1, KLK7, ZNF136, FBN2, RAB6A, UBTD1, ZNF488, CLSPN, PUS3, FUT2, SERPINA3, UCP2, CZIB, SEMA3A, GPBP1, KPNA4, IER3IP1, SKP2, ZNF107, ERBB3, RGCC, DUSP5, ETNPPL, SCG5, RTL10, CEP78, HCFC1R1, CREBRF, GSR, PYY, PRR18, PHLDA2, SFTPD, COCH, CDK6, MROH8, SYNDIG1L, CD83, LMAN1, POLE2, CYP1A1, PSG3, ACTN4, DUOX1, COL16A1, DTL, ASF1B, HEY1, GINS3, CDC14C, POLQ, ADPRM, SLC7A7, FABP5, ARID5B, RB1CC1, GSTP1, CTAG2, SEL1L, ZWINT, CHTF18, ZNF367, MICAL2, MXI1, TMEM179B, SYT13, NPNT, NTAN1, PTOV1, BOP1, GMNN, OAS3, PNKP, HSD17B14, PTK2B, MPP2, CPQ, TMC6, ANXA2, CHST3, FBXL16, OGFRL1, ZMYM2, ZNF518B, MTLN, CREB3L2, KMO, PRSS1, ITSN1, NUFIP2, CD69, CEP63, FAM117A, TYRO3, C11orf96, FOLR2, PFKFB2, PRKAR2B, BANK1, PSG4, MAF, BMF, IFIT5, DERL1, ATL3, PDGFRB, FAM111B, AP3S2, PLEKHH2, RECQL4, SLC30A2, MILR1, ZNF292, GNE, FBXO32, GABPA, EN2, CCDC18, ZBTB21, POLR2M, PLIN5, LPAR3, NICOL1, TCP11L2, FADS2, RUMY3, SLC2A10, RNF13, C1GALT1, CRBN, ZNF148, TMEM102, ATP5MC3, TC2N, LIG1, PSEN1, XIAP, OGDHL, PFKFB3, SUCLA2, IL20RB, TUBB4A, IL18, CENPM, ZNF316, DYM, ST3GAL1, FAM117B, HPS4, ALK, LARS1, RAB5A, NBR1, XXYLT1, DICER1, TMEM33, CYP26A1, CDC45, NLRP7, MCM2, BMI1, FRMD4A, SLFN5, GFPT2, IQSEC2, LURAP1, ANKRD1, ALPG, PLEKHG7, RRM2, CPE, ZNF740, ISYNA1, RO60, COG8, TIMM8B, PLCD3, LMO7, CCAR2, ZNF454, LGALS9, TRIM9, ADCY1, CXCL14, ELOF1, PAPSS2, PEX19, MACROD2, TMEM37, SPON1, CCNI, INPP5B, RHPN1, SSR1, RBM14, QPCT, RNF141, LMNB2, UBE2W, SNX17, ZNF24, GSTT2B, WDR62, FGFBP1, PEX14, MRPS2, FIS1, C6orf15, SLC26A2, ZNF219, DNAH17, LRG1, ITGA7, RNASE1, ZDHHC12, TMPRSS13, KLF9, ZNF268, S100A2, TBC1D2B, CDH24, MCM7, TM7SF2, ARL14EP, ADAM33, FBXO9, FHOD3, GAL3ST1, SLC39A9, PITRM1, CDC20B, CISD3, CNTNAP3, PRELID3B, PTPN22, CDCA7, ABCG2, SPATA21, SCGB3A1, KCNK5, PEAR1, TMED9, ST6GAL1, TSEN34, CYLD, TIMP1, IFITM1, MMP7, ITIH2, CDT1, CDC34, PAXX, LRRC8A, GINS1, MISFA, SLC18B1, VPS37A, PAQR4, TRIM17, PIK3CD, SENP1, TRIM31, BROX, ZNF331, MAGED4B, CDH23, ANXA1, GOLGA7B, TMEM268, GPC1, DHRSX, ATOX1, APCDD1L, SERPINF1, TP53I3, EVA1B, DEAF1, CLMP, ARL13B, KDM6A, LAMA4, BCL7C, USP40, ZNF625, ZNF444, NRM, LDLRAD1, TM4SF1, TSNAX, NOP10, CENPU, HTRA2, PKMYT1, BAALC, SLC45A3, PDLIM4, OGA, PLEKHF2, MKRN1, TMEM123, FBXL15, POLR3H, SPC24, TACSTD2, ACTB, KSR2, GPR3, PLEKHG5, SFRP2, TMED7, TNFAIP8, METTL26, SVOPL, CDCA4, ARMH4, MGAT5B, BNIP3L, IGFBP6, CHAF1A, EFNA1, RBSN, C5orf22, SCIN, CSPG5, UGT1A1, CLPTM1, ZNF750, KRT23, CARD19, IKBKG, TCEA3, ZNF12, MYBL2, ZNF41, E2F2, PODXL, C2CD4C, CRB3, INHBB, ORC1, KRT8, NEIL3, GINS2, LIN54, RHOD, SCNN1B, S100A4, KLC3, FAM50A, EMP1, BCOR, ADGRL3, MRC2, UBE2S, P2RY1, PARP4, MRPS34, ASCL2, NFE2L1, GCAT, PGAP4, SIAH1, RNPEP, SYT7, EFEMP2, LIMS3, ZNF568, DUSP16, ADAM11, ZNF510, TPBG, PRSS2, TMEM147, NUPR2, ADISSP, SECTM1, PPP1R3B, ANKRD24, GFAP, GSDMD, HLA-DMB, ZCCHC18, ORM2, EXOC8, ZNF14, SHISA7, ANTKMT, SGPP2, IKZF5, C1orf35, SMIM12, ETV6, NRGN, MCM10, PTPRG, RHBDD1, PUS7L, SMOC1, FOXD4L1, PALD1, SELENOO, SMIM14, LAMA1, EPB41, ATG13, FBXL7, PLIN3, ZNF75D, ACAP3, GPALPP1, SLC15A4, DNAJC24, H3C10, NKD2, TMEM132B, CEP135, KLHL17, PRSS33, NKAPL, IGF1, TMEM87A, RASSF5, NR2F2, HMGB3, IMPACT, SYT5, LIPG, SLITRK2, ZNF689, NRARP, FAM174C, PCNP, IGSF8, SNCA, SCEL, CCNE2, POLR2E, CALHM2, TRIP13, SAR1B, THUMPD1, BPIFB1, GPR27, COG5, KLHDC4, SPATA2, CENPW, CDKN1B, DOCK4, FEN1, KPTN, SORD, DMRTA2, C1QL1, HOXA5, UHRF1, BRAT1, FBLN5, CHGA, ZNF566, HAS3, TLR5, KIAA0040, MARCHF2, MMGT1, SULF2, ZNF423, ACP5, MINAR1, ZBTB39, F2R, CAPNS1, ADGRA2, THAP5, TMEM167B, PLEK2, PRKCQ, STAM2, FOSL2, ERAS, RAB3IL1, SLC33A2, PCNA, IPMK, PPP5C, ARID2, MED9, H3C11, NXN, UBE2E2, C8B, ING2, LGALS1, PRMT1, PTGS1, SMCR8, B4GALT1, TMEM45A, FOLR1, PRIMA1, STK3, F8A2, EHF, GALNT14, HECTD3, TMEM160, SCTR, NIPBL, FMOD, PHACTR1, STEAP3, PIERCE1, PDIK1L, NAMPT, HPR, ZBTB1, ETV1, ACD, C8orf82, TXNRD2, CHRD, PTGES, SBSN, TPM1, NUTF2, GLA, ZNF507, DTYMK, CD276, BAX, FJX1, DYNC2I2, STAG2, PCBD1, ALDH1L1, SIRAL2, GPC6, H2AJ, CCL2, BRIP1, SLC66A2, CAPN12, TONSL, RAB27A, RAB11FIP3, HRAS, SNX10, ELP3, CYBA, WNT16, THOP1, DDX6, NUDT14, ZNF619, CCPG1, FLRT1, C1S, NUDT1, KDM7A, CCDC174, NOL3, NAXE, THRA, DCTN4, MAP7D2, CHST15, ANKRA2, SOX15, BDKRB2, MKNK1, LRRC45, EMCN, CACNA1F, E2F1, KCNQ2, RAB1B, THAP12, ISG20, MYRIP, NPM3, OTOGL, CAPN15, G6PD, RGS19, YIPF4, SSC5D, F7, MCM5, POU6F1, NLRP6, BBS2, CHEK1, OVOL2, ROMO1, SCUBE3, NCOR1, B4GALNT3, CACNA1H, LSM4, GTPBP6, BGN, GSTM2, INHBC, TK1, CTNND2, PGGHG, PAEP, TNFRSF12A, HLA-DQA2, SP140L, ZNF770, ZBTB41, ZNF267, CORO6, CAPN7, PROM2, ALDH3B2, POU3F1, TSR3, ZNF329, CPNE7, METTL14, TRMT10A, ASB7, SLC16A9, PIK3CB, HINT3, RAD54L, TRIM13, PPM1A, SEMA6B, INSL6, CLIC4, SIRPB1, FA2H, ZNF462, CUEDC1, TAF1, PTP4A1, EMC8, TFPI2, HABP4, LPGAT1, RPS10, HUS1B, CATSPERB, SMAD5, SDF4, HIVEP3, KMT5B, STK25, SMARCD3, PCDHAC1, CPXM1, CMAS, TMEM238, SLC25A1, MCM6, ANKRD12, TMSB15A, PTPRU, GRHL2, HCCS, RIPK1, SAMD12, USP13, ABHD17A, PAK5, IL1RAP, LMNA, GZF1, HP, CCNG1, REEP2, SELENOH, JOSD2, KMT2E, TAF10, PCLAF, ADAT3, ZBTB6, SPOCK1, ETFB, PTER, ZDHHC8, CAPN13, TMT1B, SERPINB9, TUBB6, CENPK, RHOBTB2, ANGPTL4, FKBP8, POLE, DIS3, SEMA4C, POLA2, OXGR1, LTBP2, SNX22, EIF2AK3, TSPAN15, CPXM2, RORC, NSMF, MICAL3, FIBP, PHGDH, BCL2L12, NDRG2, IDH1, SCAMP5, FAM110C, SHC4, PARD6A, EEF2KMT, DUOX2, STX16, ADAMTSL5, S100A6, ARF5, MSRA, PTMS, EIF2S3B, ALOX15B, PMS2, ACACB, KLK10, MYO3B, GCC1, SHKBP1, FHIP2A, DDX39A, ZNF737, DPYD, DIAPH3, BST1, ETV4, ALG1, INPP1, SPATA2L, LY6D, KRT19, NDUFAF8, KLHL24, SUSD2, POLR2L, ESRRG, LYSMD3, GOLGA5, CHST1, LAMTOR4, DOP1B, SPTSSB, FGF9, TIMM10B, CAMKK1, SIGLEC15, SEMA3F, SH3BGRL3, MYEOV, RNF212, LOX, LHFPL4, H2BC9, FMR1, DOK1, C1orf216, CLIC3, AKR1A1, CYP46A1, MKKS, ARMC6, GIMAP2, CIITA, NOL8, DUSP6, BSG, FOXN4, PCSK6, FRMD8, NTNG1, GASK1B, AMOT, MEF2A, MAP2K6, SLC34A2, ZDHHC16, RAB37, FGA, PLD6, FAM3B, ARL4D, C4BPB, EXO1, CPTP, CYBC1, AKR7A3, ITGA1, TP53INP1, SLFN11, ZBTB45, IFNAR1, ADAP2, CLIC5, SLC51B, F2RL1, GGTA1, ILK, RASSF10, REX1BD, TBC1D23, CLEC11A, CILK1, GMEB1, SDR42E1, FEM1B, ARHGAP40, MTMR14, DUOXA1, AGPAT2, HIVEP1, PGBD4, PCDHGB7, GCNT4, ZNF124, DAPK3, FAM20C, PTDSS1, SLC33A1, MVD, IQCN, PARM1, RNMT, DOK7, GRHPR, STAMBP, PUM2
Column: deaf113_supplementary_data_file_s1.xlsx-PX_vs_CX-Unnamed_6

Genes (7): PRSS1, ALKAL2, EIF3C, SCAMP5, IL20RB, PRSS2, CTAG2
Column: deaf113_supplementary_data_file_s2.xlsx-PEvsCE_up_GOenrich-Unnamed_7; deaf113_supplementary_data_file_s2.xlsx-PEvsCE_up_GOenrich-Unnamed_8

Genes (7): FAM20C, HP, SCAMP5, GGTA1, PRSS1, TMEM37, CTAG2
Column: deaf113_supplementary_data_file_s2.xlsx-PXvsCX_up_GOenrich-Unnamed_7

Genes (8): LOC102724197, GGTA1, CTAG2, HP, FAM20C, SCAMP5, TMEM37, PRSS1
Column: deaf113_supplementary_data_file_s2.xlsx-PXvsCX_up_GOenrich-Unnamed_8

Genes (10): GPC6, CD69, GOLGA8R, ALK, DMKN, CDC20B, FJX1, SIGLEC15, CPXM1, GOLGA7B
Column: deaf113_supplementary_data_file_s2.xlsx-PXvsCX_down_GOenrich-Unnamed_7; deaf113_supplementary_data_file_s2.xlsx-PXvsCX_down_GOenrich-Unnamed_8

Paper: PMC12314152 (part 2 of 2)
